Paper: PMC12592279
Source: Rummagene, which extracts columns of genes from supplementary tables. Genes are given as human symbols even where the study used another organism, and not in the table's order.

Column: 10555_2025_10299_MOESM1_ESM.xlsx-Gene_and_SNP_details-Gene_symbol
Genes (11): CYP2C19 CYP3A5 CYP2D6 SLCO1B1 SLC22A8 SLC22A1 FOXO3 CYP1A1 CYP3A4 CYP1A2 UGT1A7
